Paper: PMC6975549 (part 1 of 11)
Gene lists read by software from the paper's tables and supplementary files (Rummagene). Names were converted to human gene symbols, whatever the organism studied; row order is not kept.

Column: pcbi.1007607.s009.xlsx-Cisplatin_TG-LASSO_AllTissues-Unnamed_0
Caption: lung cancer cells [46] and esophageal squamous cell carcinoma cells [47] to cisplatin. Supplementary **S8 Table**  The evidence curated from literature for genes identified by TG-LASSO in all tissues for cisplatin.(XLSX)  Click here for additional data file
Genes (12): PHGDH, SLFN11, KRT7, CRYAB, COL6A3, SALL4, BCAT1, PCOLCE2, GLDC, DNER, FN1, MMP7

Column: pcbi.1007607.s010.xlsx-Lung-Unnamed_0
Caption: identified by TG-LASSO as response predictors of many drugs in a single tissue (Supplementary **S9 Table**)  The list of genes identified by TG-LASSO for each tissue, ranked based on the number of drugs for which they were identified.(XLSX)  Click here for additional data file
Genes (2443): ZNF43, PARP8, ICAM3, KCNN3, CST5, NPY1R, ADGRG7, SPHK1, RFLNA, ARL14, GAS1, RAB34, SOCS2, SLC60A1, IRX3, RCOR2, CNTFR, B3GAT1, FAR2, CX3CR1, STMN2, IL1A, PDK1, TRIO, CD74, ALDH1A3, VGF, HSPH1, NAPSA, SEMA3B, GLB1L2, MNX1, ERICH5, GABRG2, SRMS, CHEK2, ATP1B2, THBS4, SCGB3A2, ZNF83, TMEM158, DMRTA2, CHST10, CXCL12, MYEOV, EDIL3, BMPER, MT1M, SP8, COXFA4L2, FHL1, APOBEC3A, PTGES, HOMER3, SHISAL1, CPLX2, FXYD7, NEFH, CRISPLD1, GALNT6, TIMP1, PGR, STK32A, TNFRSF10D, SELENOM, PGLYRP2, HYAL1, F3, PEA15, PRODH, TMEM108, KIF14, RASSF7, CAVIN2, ARTN, C1R, GRB10, MMP1, IL17RB, GSDMC, DNMT3B, LDHB, SUSD3, NAV2, MSN, MPZ, IPCEF1, ECRG4, JARID2, RNF130, MFAP4, TRIB3, PTGDS, NDNF, GXYLT2, GPR15LG, SLC6A11, LGALS4, ANO4, GGT6, AGT, PRELP, ZNF883, CD44, MTARC2, ACSM5, PPP1R9A, DIPK1C, COL1A1, ITGA1, RHBDL2, TTBK1, RAC3, ST8SIA6, GP2, TCL1A, KCNT2, VNN1, HSPB8, CTSW, CHLSN, QPRT, METTL22, PLN, F10, MMP3, TDRD9, ADGRB2, NDP, PLEKHG1, TM4SF18, MFAP5, HS6ST2, CCL19, TMEM200B, CTSH, CHST8, POPDC3, GJB5, KLF5, PCP4, ACP5, DNAJC12, AZGP1, CD163L1, SPNS3, CALHM6, CADM2, CDH3, SLC26A3, VPREB3, CLCN4, TANC2, REG4, LHFPL3, GREM2, RASGEF1A, KLHL6, SCCPDH, SC5D, IFIT1, ZDHHC2, MFAP2, GCA, TMEM176B, LCP2, ST6GALNAC5, PAWR, MOXD1, GRID1, PRRT4, PLCH1, ADGRL2, ZNF418, GBP5, RHOD, MGAT4C, CD1C, C5orf46, SPINK2, C6, MAFG, C9orf40, CDX1, BIRC3, ASTN2, KLK7, ENPP3, ABCC11, CTSE, MAGEA4, ADGRG6, PDE8B, FBN3, ARHGEF19, CCDC77, AK3, HOPX, DDN, ARHGEF5, VXN, POMC, FAM163B, CD3D, ATP8A2, DLL3, AEBP1, KLK1, GYPC, CSRP2, GGH, KIF12, KRT13, EIF1AY, CEACAM7, CXCL13, TBC1D12, GPRC5C, EMILIN1, CHRDL2, CCDC184, ZNF85, TMEM255A, VEGFC, GRIA3, SUSD2, KRT4, SULT1B1, HPGD, SUSD1, DUSP8, FLT3, CTXN1, APOL3, ARHGAP36, TAC3, SCGB2A2, CALML5, SLFN13, BSPRY, FMN2, DNAH5, CHPT1, KLHDC7B, SEL1L3, MAMDC2, SLC16A3, SFN, KCNN4, NTNG2, FNDC1, ATOH8, ONECUT2, WIF1, FGD6, SDC4, RAB38, CACNA1B, SERPINB5, MEST, KRT6C, OAS2, STAR, PYCARD, SPOCK1, IFI16, PITX2, ASPHD1, SLCO4A1, FGF1, GPR39, LPXN, RORA, AGTR1, NR5A2, SEMA3A, STXBP6, KRT86, CORO2B, SYT4, CTSZ, TSPAN7, CHGA, REG1A, COL27A1, NAP1L2, CRABP1, PPBP, RHOBTB3, IL13RA2, MX1, NPTX2, IGFBP6, MMP11, ANGPT2, GDF11, EYA1, NOL4, CDKN2A, NAV1, WT1, KCNMA1, PTH1R, RPL34, MNDA, EMX2, PPP1R14C, HERC5, SLC35G2, GZMK, KDELR3, ZNF560, MARCO, PCDHB10, CAPG, GNG4, SCN4B, OLIG2, TICRR, NEXMIF, ACY3, TFRC, ID1, SOX1, GBP2, GCNT3, LAPTM4B, CYP24A1, TBX21, TRPV2, LIFR, CMTM3, DENND3, PHACTR3, SLC25A4, SLC27A2, ABCC4, SNX7, DYNLRB2, GREM1, NLGN4X, SPINT1, CCL11, GSN, PYGL, LY6H, BARX1, RGS7, SLC7A2, PRAME, ARC, SNX3, DNAAF3, THY1, LXN, PNMA2, ZNF77, GPR171, DOCK11, BTBD17, ZNF521, MSR1, FOXC1, NDRG4, ZNF676, GSTO1, MB, ENTPD3, GPHN, TOP1MT, ADAM23, BAIAP2L1, ZBTB16, P2RY12, KCNIP3, RASD2, HSD17B2, CYB5A, COMP, TWIST1, VSIG1, ZNF701, FBXO2, HOXB3, GALNT14, SLCO1A2, CCNA1, BEGAIN, CD83, HEPACAM, RAB39B, SCD, TRPC6, SELL, IGF2BP1, FKBP1A, EVA1C, CD9, PLA2G3, SLC26A9, CLDN3, ADCY8, H2BC12, TMOD1, PTER, TENM3, DSP, DYNLT3, PNPLA3, FXYD3, CEACAM6, IL20RA, DZIP1, HIVEP3, SYNGR1, ADGRB1, SOX9, DSG3, MTARC1, ATP13A4, MFSD6L, CHST11, SMOX, TSPAN11, PLPP1, CUX2, ATCAY, APOH, NANOS1, NRIP3, TK1, TEX30, RPL13, SH3GL3, KCNK15, SIRPG, REC8, GRP, ZNF773, DCXR, NECAB2, CPE, SDCBP2, NOTUM, SERTAD4, PCLO, ERG, CYP39A1, ADCY4, NGEF, KRT5, NLRP2, SLC6A15, EBF1, S1PR1, SNCG, SFTPD, MAL2, CLEC2B, CST7, NES, FREM2, CTSB, LYPD6B, GPR87, PSTPIP2, GPC3, FRMD3, PAPSS2, CAV2, PLAA, MYRIP, TMPRSS13, BASP1, ADM, ARHGAP32, PLXNA2, CAMK2N2, FES, ERP27, ADORA2B, ISG20, ABLIM1, TIMP4, HLA-C, SCGB1A1, OLFM4, PPP1R3D, TPX2, MMP9, GFPT2, DUSP23, ITGB2, PAK3, RNF223, CPA6, AGR3, CDO1, ANGPTL4, SOX8, PVALB, CD200, LYPD1, GTSF1, SRGN, A2ML1, GJB6, PRSS23, MTHFD2, SIGLEC7, EDN2, TUBB2A, HLA-DRB5, FCRL5, DNAJA4, SLC26A11, BPIFA1, DOK4, VLDLR, KIF5C, FAM43A, PKDCC, NRN1, PLEKHB1, COL9A2, MIB2, KCNS3, BCL2A1, PNOC, CDHR5, HLA-DPA1, DENND2D, TMPRSS3, IGFBP5, TEKT2, CFAP90, RBM24, WNT6, RAET1G, CYP27C1, SPTSSB, CCL20, PSAT1, LMO1, ARID5B, LUM, GPM6A, PLCXD1, GPSM1, DNASE2B, SERPINB4, NKX2-3, MGAT5B, KLK10, CRABP2, IGLL5, HEY1, NR0B1, CORO2A, PDIA3, TNFRSF11B, LIMCH1, EGFLAM, PRSS21, NME4, AKAP3, HRH1, PPL, GATA3, TNFSF11, MT1F, DDIT4, DDX3Y, RASGRP1, GLRB, KLF15, TMEM184A, ID2, TMOD2, PLA2G2A, TCERG1L, FGF19, NELL2, RAPGEF4, BPIFB2, ERCC6L, CKAP4, FOCAD, ARG2, FADS1, CHIT1, IRX1, XKR9, F2RL1, OASL, FKBP10, SLN, PDZD2, EDN1, ST6GALNAC1, KIRREL3, AKAP6, PPP3CA, TIAM1, DRC11, NAV3, COCH, TMEM218, RTN1, GABRE, AQP4, EVA1A, PABPC1L, LRG1, LARGE2, F2RL3, SPRR2A, CMKLR2, HPR, IDO1, LYPLAL1, HOXA2, RASSF6, GPR19, VCAM1, G0S2, KCNJ16, TNFSF9, NUDT10, PRSS16, PCSK1N, AGR2, GALNT9, SLC22A3, SLAIN1, CALY, DUSP9, MAF, SPDYC, BRINP3, IL24, CD40, TMCO4, FAM162B, SCRG1, MCOLN2, LTBP1, CLDN5, DUSP6, LOX, PLK2, EGR1, STEAP1, TFCP2L1, GATA6, CFAP300, PLA2G4A, ABCC2, C19orf33, EPDR1, SOX5, SH3BGR, LRRC32, CLGN, REG3A, MET, CCDC8, SCUBE2, POGLUT3, GAP43, SFRP1, PCDH10, MATK, DHRS2, SLC35F1, RPL22L1, CREB3L3, TMEM45B, DPP4, DPYSL3, S100A9, SCD5, CDC37L1, VCAN, NID2, SYNGR3, LRRN1, CPA3, PGAP4, PTN, CACNG7, H1-2, CCL26, GLDC, SH3BGRL, ITGB8, CLC, SCG3, MAPT, CCL28, EPSTI1, ZNF469, COL11A1, RXRG, LRRN3, CLDN10, GNAQ, ELAPOR1, SLC38A11, GCHFR, KLK5, ASPNAT, TMT1B, ANXA3, SMAD1, GNG12, VSIG2, CST2, SAMD11, OLFM1, AARD, CLEC11A, CAVIN3, TM4SF4, LY6G6C, MEIS2, PROSER2, ZDBF2, SPARCL1, MRAS, FRMD5, SEMA3C, MUC6, PRCP, MT1H, GALM, EXOC3L2, EMC10, CSTA, SELENOP, SIX3, FASN, ME1, LMX1B, COL9A3, EMP2, TYMP, CTPS2, RASD1, SLC39A10, PTPRD, PKIA, ATF5, CASQ1, NTS, ELAVL2, HMGA2, RAET1L, BNC1, FEZ1, PGM5, CA2, ZYG11A, FABP6, ADRA2C, SPRR3, ALDH3B1, PABPC4L, CA9, TSPAN2, CCNC, IFI44L, EPHA4, FAM107A, KANK1, PEBP4, CD14, MNS1, ARHGAP24, GPM6B, HES5, NPY, TNS4, FUCA1, CPB1, KIFC1, FABP7, PLCL1, SMIM24, PLA2G10, CPXM2, IL22RA1, CEACAM5, LAYN, CCNE2, ICAM5, FAP, SYCE3, RELN, GAL3ST3, CLSTN2, C1RL, ACOT4, MOK, SERPINA3, MSLN, NUPR2, ALDH3A1, TESMIN, CAB39L, ALDH1L2, KBTBD11, MPDZ, CNN1, NKAIN2, OSCAR, KLF2, PLAAT2, PRSS1, COX7A1, SNX10, PKIB, ADGRA1, TRIB2, FAM133A, NQO1, GALNT7, ALCAM, NUDT11, SHH, NKAIN1, TNNI3, ODAM, PTGS2, PADI3, CACNA2D1, CRB2, CXCL9, LGR6, ADCYAP1R1, POU5F1, ABCA12, CPNE8, PRRX2, STC1, C1orf116, FAXC, ALDOB, CAMP, SRPK3, FN1, AKR1B10, RERG, NTRK2, SQOR, NRCAM, SDR16C5, PLCB4, CYP11A1, HMGN3, TCN1, INSYN1, EPHB1, CAV1, MUC21, GLCE, MSX1, EFHC2, CCL8, EFEMP1, MYCN, SAMSN1, C1orf115, TMEM163, NICOL1, PTPRC, HMGCS2, SYCP2, CXCL14, CYP3A5, MGST3, PPP2R2C, LRRTM2, SAMD9, TMEM121B, SALL1, HLA-DQA1, STEAP4, CSF1R, TCF15, C8orf48, SDCBP, HOXA9, METRNL, ZSCAN31, STRA6, TRPV6, RAB3C, ADSS1, NANOS3, SHISA2, SFTPA1, CNN3, SULT1E1, PCDH9, CLIC6, BEX3, RASL11A, TMPRSS11E, UST, F12, ZP3, PRKCA, ITGA11, IRX5, CAMKV, PIM1, PLIN2, RASEF, PMAIP1, C12orf56, RIMKLA, ITIH2, SH3GL2, NDRG1, KCNB1, DKK1, PLOD2, CCR7, PTGFR, C2CD4A, TENT5B, SPINK5, TIMP2, TMEM200A, POSTN, SLIT2, H4C3, AQP3, SLC1A3, TXNRD1, PHYHD1, NAT1, MPEG1, STMN3, BCAT1, ENDOD1, CDHR2, CLPSL1, STMN4, TIGAR, PAQR8, ACER2, NUP62CL, ISLR, DUSP10, FGF13, TAGLN2, ZNF300, LRP2, CARTPT, LAMA4, BLNK, SERPINB7, CDC42BPG, PDLIM4, CCL24, GPX2, SERPINE2, RASSF9, PCDHB5, STEAP2, TENM2, LRRC43, MMP10, SH3BP5, CD99, ESM1, GRB14, PI3, HGD, EPCAM, NPC1L1, SYN1, TM6SF1, KLK3, COL4A1, CTTNBP2, CLDN4, TTLL7, KCNE4, GABBR2, CXCL2, MCTP2, ANXA6, BEX2, PRR15L, ELAPOR2, SPATC1L, HSPA1A, TFR2, SMOC1, LRRN2, PCED1B, CLDN1, SYT1, ANKRD35, WDR38, TMEM139, HTRA1, CHADL, CRYAB, DMRT2, ETV5, AKR1C1, SMPD3, HTRA3, IL3RA, PTGER4, TBC1D8, DEF6, AOC3, CAPN6, TDRD7, EFHD1, FAM174B, TMEM132B, LPL, LSAMP, FABP3, ADH1C, SCGB2A1, RARRES2, DLX5, ENKD1, ETV4, ANKRD1, HLA-DRA, PIEZO2, HSH2D, EVI2A, KIF20A, FUT6, KLK8, CELF3, ADCY3, TRPM4, ARL4C, CD38, TLX1, CCDC152, UGT2B15, SLC28A3, SCARA5, ARMH1, TPD52, GPR65, ENPP5, TMEM171, MAP1A, SPX, CDHR1, JAKMIP2, IGFBPL1, ISG15, CMBL, C12orf57, PRDM8, CNTN3, CMTM8, GLYATL2, ENO2, MYOZ1, MTCL1, POU2AF1, SLC16A4, NMNAT2, ESRP1, KL, STAT6, CARD11, LRRC55, EMP3, THRSP, CDC42EP5, FOXA2, RPP25, ADORA1, DHCR7, GRIK5, CXCL1, NNMT, MT1A, CALD1, GNA15, CCDC74A, NPR3, CACNG4, PCDH19, SLC1A2, PSD2, MESP1, TMEM156, TRO, NEURL1B, CLDN18, TRIP6, FAM20A, SMC4, ANTXR1, HPCA, ORM2, ULBP2, CRLF1, PTPRK, GSTP1, SPRR1B, S100A8, PHLDA3, LARP6, SLC7A7, DCN, PID1, GULP1, SEMA6D, SMIM10, TJP2, KISS1, COL4A6, ZFP82, LILRB4, TRIM9, PLCG2, ACTN2, PTGER1, PALLD, ELF3, SFTA2, CTSC, UCN2, HAPLN3, RGMB, BRINP2, TNFAIP8, SORT1, CYP4F11, FAM222A, SLC27A5, CDA, FZD6, TGFBR3, JPH3, FAM167A, ST6GALNAC2, APOE, C1QL1, P2RY1, GRIK2, STEAP1B, TCEAL3, IFI27, RGS16, FERMT1, NLGN3, CLIC3, DTNA, S100A7, ZBTB38, ASRGL1, EFR3B, MELK, NRXN2, PANK1, STK26, CDH1, PLLP, H2BC11, CLCA2, NOVA1, PRKCB, RSRC1, C7, MAN1A1, SPDEF, CGN, SERPINI1, FAM131C, MUC15, GLI3, EBI3, HSBP1L1, HPDL, ST3GAL6, PUM3, ICAM1, SHOX2, LPAR3, SLC15A3, HBB, SLC7A5, FOXA3, GJB2, RAMP1, ALOX5AP, PTPRZ1, EBP, RAB3D, ATL3, PROM2, LHFPL4, IGSF21, DOCK10, CHI3L2, CD302, PDGFRA, TBL1X, ELF5, PRG4, OMG, GATM, GPR143, TSPAN12, ZDHHC22, FAM131B, SULF1, SPRR1A, FST, PPARG, CYP2C9, GRIA2, MYEF2, SSTR1, KCNQ3, S100A10, BBOX1, SYTL2, CCDC160, SERPIND1, AOC1, CXCL8, COL1A2, DNAJC6, EPHA7, RAB6B, LBP, CD55, AMBP, ZNF853, ALKAL2, GOLGA8A, HOXD9, ENHO, DLK1, CFAP45, RNF157, PHGDH, RPP25L, COL6A3, TAGLN3, DDIT4L, ANTXR2, LTBP2, XDH, NSUN7, CCDC3, SPMIP5, HOXB13, DOK5, BCL2L15, CHN1, IFI30, CXXC5, ANXA1, ARHGAP18, TMEM92, PLA2G4F, CISH, GBP6, KRTDAP, STOM, ALB, GUCY1A1, HABP2, CAAP1, MACIR, LY6E, SCEL, MICAL1, GATA4, PRSS8, DHX32, CPPED1, PI16, KCNK2, RASL10A, ADAM12, ABI3BP, SCN3A, TTYH1, HBQ1, GPR37, BRINP1, SAT2, TSPAN1, SPAG4, CXCL3, EDNRB, MYH7, BMP6, CD69, BANK1, TSPAN33, MSRB3, GIMAP2, IDH2, GALNT5, VAMP5, NNAT, MYT1, LGR5, WNT11, LONRF2, C19orf38, ITM2A, TCIM, ELOVL6, CILP2, SPINK4, CHI3L1, NUPR1, FBXO32, ACE2, C1QTNF3, BCL7A, LYZ, GSDME, UCP2, CHST6, SKAP2, IGFL2, NKAIN4, CCN1, SRPX, INPP1, CABCOCO1, SERPINA11, ZNF441, JUP, CDKN1C, NEFM, RTP4, PWWP3B, GLT8D2, SLC30A4, RAB20, NDN, QPCT, SELP, PLAC8, A2M, SFRP2, CDKN2C, MAMLD1, HSPA1B, S100P, CPEB2, PHLDB2, TPST2, ADA, KCNMB4, TEAD4, CEBPD, MXRA5, GFAP, MCHR1, ALDH5A1, DPP6, RGCC, MEOX2, DIRAS3, PDLIM1, GINS1, ACTG2, RGS2, ANKEF1, KIFAP3, GRPR, SEZ6L, FBXL16, ACTR3C, P2RX7, SLC16A11, THBD, MACROH2A2, SYNM, ZNF268, GHR, IGFBP1, CRIP2, SORBS2, ERRFI1, KRT7, SLC5A1, PTGFRN, PDIA5, RIPK4, FBP1, GMFG, TMSB4Y, GRB7, HPD, TAC1, ADTRP, KRT23, VSIG4, IGFL1, CMTM7, ECM1, SLC6A1, EDA, DNM1, GCLC, SLC18B1, APOBEC3B, TUBB4A, PRRX1, TES, MCOLN3, UGT8, MLPH, GMDS, SLC6A12, SLC7A4, RETN, FCN1, TIMP3, GZMM, PIPOX, FZD2, STOX2, SULF2, BTG3, KIF1A, GOLT1A, SPOCK2, RASSF4, GSDMB, SERPINF1, GSTA1, ACSS1, GADD45B, FLRT3, LRRC2, PEG10, GAREM1, FOSL1, CDH4, TCEAL5, NME5, UGT2B7, MSRB1, MKRN3, BEX1, CYP4B1, CFH, TFF1, IFNG, NMB, PRNP, BMP2, BARX2, NYAP1, CFI, PTPRR, MAFB, CRISP3, KLRF1, CCND2, KLHL9, LCP1, LTF, PHYHIPL, NTN1, ADAMTS2, KCNJ4, MUC13, BEX5, PARM1, MACC1, CDH18, FAM149A, MICB, SLC22A17, LRRC10B, LOXL1, CDH10, CNIH3, CD2, SPARC, NCCRP1, TUBA4A, RTL8C, PITPNM3, LMO2, CXCR4, MUC4, RTN4RL1, SCG2, MYL9, CTSK, ERVMER34-1, FOLR2, SLC44A1, SOWAHA, KIT, C16orf54, FGFR3, CTNND2, RBP4, FGG, MOCOS, TUBB2B, CYP1B1, PTPRN, RHOH, KBTBD12, ASH2L, FGB, PLEKHG4B, CST1, PLEKHS1, TREM1, WFDC2, NINL, NEURL1, DNAL1, ACKR4, VGLL3, SOBP, PCED1A, MLKL, TGM2, ACP3, HOXC13, ALDH1A1, HSPA4L, PTPRM, PRDX2, TP63, SYNE4, DACT2, LPAR6, EGFR, BCAN, PTPN3, EPN3, PMP22, FEV, OTUD1, COL15A1, POF1B, LGI3, OLIG1, SIX1, CST4, CDKN3, KIF5A, TJP3, SIGLEC10, EOMES, TESC, KRT20, KIF26A, FERMT3, ROBO2, EDARADD, GGTA1, WLS, STAP1, E2F7, ACTL8, SGIP1, PTPRH, CD68, IL7R, NTM, BMPR1B, FBN2, LY6D, OPN3, RAB31, VEPH1, GALNT13, GADD45G, TMPRSS2, ARHGAP22, TSPYL5, CST6, PDX1, BAALC, SORCS3, OXTR, LIN7A, LRP4, ALDH1A2, GUCY1B1, PADI2, SLC16A2, ERAP2, MEGF10, RFX5, SLC15A2, CCND1, LAMP5, RBP7, SFTPB, CECR2, TMCC2, SALL4, KLK13, TUSC3, CFD, TNFAIP6, COBLL1, IQGAP2, DPT, DEGS2, MLLT3, C1S, DNAJC15, CA12, FAS, LIMA1, AQP11, CTHRC1, TCF4, CEP15, SLC38A3, FOXF2, DCLK2, SLC3A1, TNC, IFI6, PIGR, RAB26, YPEL4, PRKCZ, ACKR1, ITGBL1, DMBT1, NGF, LRRC3, CD8B, H2BC5, TLCD3B, GFRA1, MRPS26, BTN3A2, MT3, TLR8, SLC1A5, UPK1B, ASNS, FAM3D, AMPH, CALML3, LGALS8, GAL, PSD3, ELK3, ANK3, CYBA, SCG5, MID1IP1, DNER, SCNN1G, ZIC2, AK5, MGST1, GZMB, TMEM35A, ADGRF1, ASS1, SERPINA1, SCGB3A1, CDH17, SERPINA6, ZNF600, SPINK1, CAPSL, TMEM45A, SMOC2, BACE2, CC2D2A, PDLIM3, COL12A1, PIK3C2B, PMP2, POPDC2, IL17D, COL2A1, GNG11, ERBB3, PODXL, EPS8, ATP8B1, FHOD3, LY96, VTCN1, CTSL, TMEM59L, SHROOM3, ITGB5, KLHDC7A, TLCD4, RRAGD, RPS4Y1, FAM111B, PDE6B, POU3F3, GABRB3, VIM, PCOLCE2, MAPK8IP2, ANKRD45, ABCG2, LARGE1, NAP1L5, BPIFB1, FGL1, NMU, BMP4, GPX1, TENM4, CIMIP1, TCF21, NCAM2, VAV3, KRT19, PLAT, PLPP2, SLC27A6, SLAMF7, SLC35F2, PTPRN2, ACADL, KRT15, DUSP4, PBK, SLC25A18, RFTN2, BCHE, PROCR, PBX4, ZNF682, IGFBP2, MSX2, ECHDC3, WDR35, MGMT, SERPINA5, TNIK, CPAP, FZD1, GSAP, GEM, PMEPA1, CD1D, DOCK5, PKP1, SP5, TPBG, STAC2, HKDC1, COLEC12, RPL18A, CPS1, HYI, CHMP4C, NQO2, SPINT2, ZNF738, ROS1, THBS2, CLDN16, NKG7, TNNT1, IGF2, MAGEA1, COL23A1, TLR3, ITGAL, MAG, RNF175, GDPD2, PIMREG, MORN5, P3H2, CD8A, IRX4, SPRY2, NECTIN3, TMCC3, LILRA5, IGF2BP3, NME3, MIA, BIN1, S100A2, KIF21A, RRAS, TMEFF2, STX8, CFL2, GDA, IL1B, FABP4, ZNF423, DAPL1, KRT8, CHST4, TTR, SAA1, CENPV, GABRP, FILIP1L, APBB2, LIX1, SERPINB3, CRYM, OLFML3, PLA2G5, GRIA4, MYBL2, JCHAIN, SLURP1, RDH10, SIM2, FREM1, MAOA, CACNA2D3, PITX1, COL22A1, IFITM3, TFAP2B, H4C8, MUC5B, PDGFC, MSH2, CDC42EP3, ARHGDIB, RORB, PTX3, CEMIP2, DRC9, CDCA7L, PLPP3, PAIP1, SLPI, ELL2, ENPP4, PCDHB2, CACNA1A, SLC25A48, HOXD13, CD36, LGALS3, TM4SF1, ROPN1L, DDX60, GRIK3, EPHA2, PLPP7, ST6GAL2, HPN, EIF5AL1, COL8A1, XG, ROR2, TBX3, RFLNB, ADRA1B, OMD, SULT2B1, AKNA, GPT2, CD247, CCR2, TMEM130, NIBAN1, MFSD2A, SLC47A1, UCHL1, CIART, RNF128, SNAI2, TNFSF10, ADCY1, EPB41L2, CYP17A1, ACBD3, LAMB3, PLBD1, SOX21, PAMR1, GOLM1, ZNF703, MANEAL, SCGB1D2, NOP56, PRR15, SELENBP1, GPX3, PKP3, SBSPON, BCL2L14, RAB15, IVNS1ABP, CYTL1, COXFA4L3, RBP5, SPP1, PIP, CXCR6, SPON2, B3GALT2, CALB2, MDFIC, WDR72, DUSP15, COL4A5, SDHAF3, KRT14, GBP1, MDK, THBS1, S100A16, CFTR, JAG1, AADAC, LRRC17, GPRC5A, MEDAG, AOX1, ZNF518B, GNG3, ABCA1, PXDN, EEF1A2, CCK, SLC30A1, HES4, TFF2, CCN5, PLAC1, CYP2B6, GJB1, TMEM270, PLPPR2, DUSP1, SOWAHD, TCEAL2, TCEAL4, C1orf198, KIAA1549L, UPK3A, ACTA2, HTATIP2, ADAMTS1, LRMDA, FGF9, KIF3C, ADGRL3, FCGR2B, KCNN2, NRXN3, MUC1, SH3RF2, TTPA, PCP4L1, LAD1, COL28A1, ZNF750, DHRS9, BMPR2, TMEM132E, SLC34A2, ISM1, KLK6, SLC4A4, PDPN, COLGALT2, EMP1, GNAI1, SAMD13, LHFPL6, MAB21L4, PJVK, CEACAM1, KLHL13, TF, CNTN1, SDC2, GSTA2, SNCA, C6orf15, C4BPB, IGF2BP2, TFF3, NEU4, DSG2, TFPI2, ASPN, RNASE6, E2F5, COL10A1, FERMT2, ETV7, DEPTOR, SUCNR1, SERPINB6, PPP1R3C, RASSF10, B4GALNT3, ALPP, NAALADL2, CDKN2B, PLAGL1, ZG16B, MLLT11, CCNO, ABCB1, PTAFR, NALF1, KCNJ15, SLFN11, ANXA13, SYNDIG1, HAPLN1, KLK12, SACK1D, MAGEH1, TCEA3, SERP2, CCT6B, CLDN2, PRXL2A, CSF3, SAMD5, PLS1, ZNF711, DERL3, PACRG, FAM20C, GALNT3, MEGF11, CXCL5, IL1R2, CTH, CYSTM1, UBE2E3, SCGN, H1-3, C6orf141, GPR160, IL2RA, PLD4, APOA1, FOLR1, PAQR6, SCNN1B, ABR, MAP1B, UGT2A3, TMEM100, SESN3, MICU3, PRR18, RND2, PNMA3, CAPN9, KRT6B, CSAG1, BEX4, TMEM176A, AK4, CYP2S1, WASF3, CLDN6, APLP1, ARHGEF9, MGP, FHIT, RAB11FIP1, RETREG1, DES, NRIP1, PRSS3, CP, AIM2, SGCE, ANPEP, PDZRN4, FGR, PTGER2, TPSAB1, S100A4, CXCL6, MXRA7, PENK, LAPTM5, ELOVL2, PRLR, PPM1N, PDZD4, CLIP3, MLF1, BCAR3, IL20RB, RHCE, CSPG5, COL17A1, F2RL2, CKMT2, PLAU, HRCT1, FAIM2, HOMER1, FOXE1, AKR1C2, ABRACL, CACNG6, CHST7, HAPLN2, CADM3, ENPP2, MOB3B, MUC2, FOS, FADS3, CYP26A1, SBSN, TRIM22, SYBU, SPOCK3, OPCML, CCN2, UBE2E2, PDZK1IP1, FAM110B, CAPN2, ZC2HC1A, CA11, HOXA7, HCAR1, ALPG, LRP1B, S100B, FAM171B, MBP, GLIPR2, ADCY5, IER5L, P2RY13, S100A6, ANXA10, CITED1, MAP2, CKS2, PRSS12, MN1, LGI4, HOXB2, BHLHE22, OIP5, PYY, SLC35E3, CD96, GLI2, ST6GAL1, HSPB6, BAK1, SHISA4, NCAN, LDLR, ITGB6, ETNPPL, BMX, HSPA2, INHBB, IL2RB, DUSP5, CXCR3, SORL1, ECI1, LIPH, MAPK15, NR2F2, HSD17B8, SACK1A, COL3A1, FMOD, MACROD2, TUBB6, EPHB6, FGFBP1, HHEX, CCNI2, SLITRK2, FOXF1, RIPPLY3, RAB17, AQP1, BHLHA15, CELF5, CMTM5, GGT5, PLAAT5, FZD8, DTX4, FIBCD1, RGS10, NAPRT, CLU, SLITRK6, HMOX1, TRPA1, TMEM151A, CASKIN1, RAB41, RARRES1, VSTM2L, CTLA4, HMGN5, MINPP1, NRK, TDRP, FAHD2A, GDF15, DNALI1, FYN, ARL9, BCL11B, PXMP4, KMO, MT2A, BST2, SLC14A1, ENKUR, AP1M2, SOSTDC1, SLC17A4, PCK1, AKR1C3, RASGRP2, KLK4, CYP2R1, PLEKHO1, AQP9, PLAAT4, S100A14, C12orf75, NKX3-1, ALDH2, LGALS2, HSD11B1, CDK5R2, APLN, MGLL, KDM5D, OCIAD2, MMP7, TACSTD2, TSPAN8, TMSB15A, SMYD3, GLIPR1, CXCL10, KCTD12, ZNF565, MT1G, ZNF671, NLRP1, BRF2, COL18A1, TMC4, CILP, ACTL10, ISL1, PTGR1, GLMP, USH1C, GPNMB, CT83, PIR, CSRNP3, CPVL, ID4, GKAP1, NTRK3, KRT6A, AMER2, NDFIP2, TENT5A, PTPN13, MCAM, ABTB3, ARHGAP28, PLPP4, ERBB2, MYLK, ACKR3, BHMT2, ZIC1, SPAG6, GPD1, ADAMDEC1, MANSC1, STC2, FDCSP, RGMA, SERPINB1, TSPAN13, SGK1, UBE2C, MT1E, KCTD14, NR2F1, C2CD4B, PNMT, KCNQ5, MAL, TMEM97, EFNA5, WIPI1, SLFN12, NXPH1, SERPING1, BIN2, LTB, IRS2, PREX1, CHST9, IER3, POU2AF3, TGFBI, SNAP91, SPRR2D, PI15, GRAMD2B, CRYBG3, PCSK5, TSHZ2, ARMCX5, FRZB, RBPMS2, LAMA1, P4HA2, SACK1F, SAMD8, APOC1, SACK1E, TNNI1, RNF112, GPBAR1, KHDRBS3, TMEM98, CHRM3, RNASE2, MME, MUCL1, TUB, ID3, XYLT1, GPER1, LILRB2, ETS2, CABYR, PPP1R14D, LGALS1, PLA2G1B, BCL11A, APOD, NETO2, COL7A1, INA, FGF12, S100A11, MAPK10, ITGA2, CHP2, SLC16A6, MAPK8IP1, PLP1, SCNN1A, HMCN1, NRGN, SULT1C2, BCO1, ALDH3B2, CAPN8, CA8, PROM1, SLC38A5, EMB, TMEM47, PYROXD2, SIGIRR, BAMBI, APOBEC3G, ZNF415, PARP6, TMTC1, KLF6, MYH11, NPTX1, ADGRL4, CD52, BMP7, SST, COL14A1, LCK, SLC7A3, PLXND1, SHD, CYP2W1, DEFB1, CR2, CASP4, CCL21, HGFAC, REN, VAMP8, TGIF1, MYOF, RERGL, PCSK9, SFTPA2, HSPG2, THNSL2, FBXO6, GZMA, CARMIL3
